Paper: PMC3626850
Gene lists read by software from the paper's tables and supplementary files (Rummagene). Names were converted to human gene symbols, whatever the organism studied; row order is not kept.

Column: 1471-2407-13-184.nxml--Host_gene
Caption: Gene expression microarray analysis of SH-SY5Y cells following siRNA knockdown of T-UC.300A (n=**2**)  Top 15 up- and down-regulated protein coding genes following siRNA knockdown of T-UC.300A in SH-SY5Y cellsINPP5DCALCALOC221442LOC644242TTC9BGDF15USP9XCOL1A2C10orf85FLJ4184HBE1DPF3LOC402199FLJ44635KLF2RAB27BFLJ44124CNTNAP5PAX5INHBAPCDHGA10TOR1AIP2CHR4155SYTZNF718PRTGHOOK1LOC643647LOC643523IPMKERCC4
Genes (20): STAG2, PUM2, MPPED2, HAT1, MMS22L, HOXC10, TCF12, HOXC4, TSHZ3, ZNF536, TSLIG3A, NOVA1, SRSF7, VSTM2A, ZFHX4, SRSF1, POLA1, QKI, ZEB2, PAX2

Column: 1471-2407-13-184.nxml--Gene_name
Genes (20): INPP5D, ZNF718, TTC9B, KLF2, INHBA, DPF3, PCDHGA10, CNTNAP5, PRTG, GDF15, HOOK1, TOR1AIP2, RAB27B, HBE1, PAX5, ERCC4, COL1A2, USP9X, CALCA, IPMK
